Paper: PMC7992844
Gene lists read by software from the paper's tables and supplementary files (Rummagene). Names were converted to human gene symbols, whatever the organism studied; row order is not kept.

Column: 12964_2021_Article_728.nxml--Symbol
Caption: section, we identified 59,654 differential methylation sites (P value < 0.05 and |delta β|> 0.**1**)  Angiogenesis related genes in No. 7 reference gene set were significantly correlated with the methylation level of corresponding enhancerANGCDH13COL4A3HTATIP2PLGRHOBSPHK1SPINK5VEGFA
Genes (9): SPHK1, CDH13, COL4A3, RHOB, PLG, HTATIP2, ANG, SPINK5, VEGFA

Column: 12964_2021_728_MOESM8_ESM.csv--top_potential_TF_family
Caption: TOP3 master TFs in both NFIA and NFIC motif (Fig. 7b, c, Additional file **8**)  Additional file 8: Table S5. Master transcription factors in regulating angiogenesis signal of TCGA KIRC patients
Genes (19): ZBTB42, NR3C2, NFIA, THRA, NFIB, RFX2, CREB5, FOXO4, ERG, POU3F3, TCF7L2, RORC, ZNF768, HOXD8, FOXF1, SOX13, TSHZ1, EMX2, ATOH8

Column: 12964_2021_728_MOESM8_ESM.csv--top_potential_TF_subfamily
Caption: TOP3 master TFs in both NFIA and NFIC motif (Fig. 7b, c, Additional file **8**)  Additional file 8: Table S5. Master transcription factors in regulating angiogenesis signal of TCGA KIRC patients
Genes (7): NR3C2, ZNF768, NFIB, NFIA, TCF7L2, ERG, SOX13

Column: 12964_2021_728_MOESM8_ESM.csv--potential_TF_subfamily
Caption: TOP3 master TFs in both NFIA and NFIC motif (Fig. 7b, c, Additional file **8**)  Additional file 8: Table S5. Master transcription factors in regulating angiogenesis signal of TCGA KIRC patients
Genes (5): NR3C2, SOX13, NFIB, NFIA, TCF7L2

Column: 12964_2021_728_MOESM7_ESM.csv--TF_subfamily_member
Caption: Factor I C (NFIC) shared the highest odds ratio (OR) value and percentage (Fig. **7**)  Additional file 7: Table S4. Significantly enriched motif in the differential methylation sites between Cluster 1 and Cluster 2 angiogenesis subgroups
Genes (198): ARX, NFIB, EOMES, ZNF333, GCM2, NR6A1, ZNF354A, CBFB, TBX3, POU1F1, IRF3, NR5A2, HOMEZ, ZNF436, NFIA, MECP2, ZNF264, HMGA1, HOXA5, MBD2, TCF3, MNX1, LBX2, HINFP, TBP, ESX1, MECOM, NFATC3, IRF9, FOXQ1, BATF3, TBX15, ID4, TFAP2B, TBX1, ARID5B, CENPB, ZNF322, ATF6, TP53, STAT2, CEBPZ, GCM1, ISX, TCF7L2, ZNF382, HLTF, RUNX1, PRDM1, IRF7, ZNF418, ZNF134, IRF4, TFAP2C, PDX1, ZEB1, TEAD3, HSF1, RHOXF1, PURA, MIXL1, CXXC1, ZNF423, RUNX2, NFATC1, ATF4, UBP1, ZFHX3, ZNF350, ZKSCAN3, NR4A2, TFAP2D, IRF1, STAT1, NOTO, NR4A3, ZNF41, NKX2-1, MXI1, RFX2, RFX5, TLX1, ZNF282, AIRE, THAP1, FOXL1, XBP1, RFX1, NFATC2, ZBTB6, IRF8, DPRX, BSX, ZNF140, TBX4, ZBTB18, NRF1, TFCP2, TCF12, ZFP82, SPZ1, NR1D1, ZBTB33, ZNF214, THAP11, LEF1, TFAP2A, FOXH1, VENTX, STAT6, ZNF324, NR4A1, STAT5A, DMBX1, FOXM1, MGA, DRGX, HSF4, ZNF219, TBX21, PROX1, BATF, FOXG1, SOX15, TCF7, NFYA, ZNF740, TCF7L1, TFAP4, ZNF384, SALL4, BRCA1, HBP1, ZFX, TP63, NR0B1, NFATC4, FUBP1, ZNF582, SRF, NFAT5, RFX3, TBX20, EBF1, TFDP1, IRF2, HSF2, BPTF, GMEB2, HESX1, FOXI1, RBPJ, RFX4, NFYB, SPDEF, DMRT1, TEAD2, FOXB1, TBX2, ZBED1, TEAD1, STAT5B, ZNF652, IRF5, TBX19, NFYC, ZNF816, PROP1, NOBOX, CPEB1, TBR1, TAF1, ZNF524, FOXK1, TEAD4, HMGA2, TP73, ZSCAN4, SRY, MESP1, IKZF1, BCL11A, TBXT, INSM1, RUNX3, TBX5, PKNOX1, PAX1, NANOG, NR5A1, NFIC, FEZF1, SMAD4, ARID3A, STAT3, STAT4, UNCX, TCF4

Column: 12964_2021_728_MOESM5_ESM.csv--Supporting_Information_Table_S1_feature_gene_of_angiogenesis_score
Caption: TCGA KIRC sample. Hierarchical clustering analysis based on 10 independent angiogenic score showed that **5**  Additional file 5: Table S2. Ten independent angiogenesis reference gene sets
Genes (111): DLL1, PLK2, FLT4, PIK3R3, APELA, E2F8, KLF2, JCAD, NOTCH1, GPLD1, RHOA, ADAMTS9, SYNJ2BP, MAP3K3, NRARP, EPHB4, ESM1, OTULIN, EPN2, SLIT2, SRF, PGF, VEGFC, CRIPTO, IL10, HDAC5, CEACAM1, KLF4, THBS1, FGFBP1, LOXL2, STARD13, SEMA6A, FOXC2, GHSR, FBXW7, BMPER, JMJD6, RAMP2, ITGA5, AKT1, NRP1, S100A1, ITGB1, MMRN2, CDH13, CLEC14A, NR2E1, PDPK1, GHRL, PPP1R16B, GATA2, FLT1, VEGFD, ACVRL1, PKM, ADGRA2, AGTR1, ANGPT1, HDAC7, ADTRP, EGR3, CIB1, VEGFA, PTGS2, RHOJ, VEGFB, EFNB2, CCBE1, CARD10, APLNR, KDR, DLL4, ROBO1, MEOX2, NR4A1, CREB3L1, PTK2B, GREM1, GLUL, PDCD10, TBXA2R, ITGB1BP1, JMJD8, NGFR, EPN1, CEMIP2, SEMA3E, LEF1, PARVA, E2F7, EPHA2, ANXA1, PIK3C2A, SPRED1, E2F2, HDAC9, HMOX1, MIA3, SRPX2, BMP4, FGF2, AKT3, SMAD1, TEK, MAP2K5, RECK, JAK1, SEMA5A, RSPO3, FGF1
